Paper: PMC12688716
Source: Rummagene, which extracts columns of genes from supplementary tables. Genes are given as human symbols even where the study used another organism, and not in the table's order.

Column: medi-104-e46489-s002.xlsx-Supplementary_Table3_string_in-name; medi-104-e46489-s002.xlsx-Supplementary_Table3_string_in-shared_name
Genes (359): MCHR2, TERT, MAPT, CCND1, HTR1A, DRD1, HSP90AA1, LTA4H, FABP3, AHR, HCK, GLO1, HIF1A, PTGS1, TRAP1, HTR5A, AKR1A1, KCNK3, STK39, HTR2A, LRRK2, PKN2, POLA1, EPAS1, RARB, ADH1A, CYP1A2, NTRK1, FABP1, CTSL, OXSR1, CYP19A1, SCD, THRA, TNNI3K, GABRG2, HTR4, BAZ2B, GABRA5, TSPO, ERBB2, KCNH2, NMT1, PBRM1, TGFBR2, PDE10A, ADRA2A, SLC6A4, NR1H3, ACHE, TNFRSF1A, MMP3, GSK3B, VCAM1, MET, PTGS2, CREBBP, CXCR2, GRIA2, PIM1, ADAM17, GRIN1, COL18A1, CXCL8, KIT, EGFR, ABCB1, AR, NR1I2, ADK, CFTR, PRMT6, NOTUM, CASR, CCR5, BAZ2A, DKK1, TNF, GCK, PDGFRA, FDFT1, MTOR, ACACA, MMP2, PDK1, CCR1, EDNRA, ABCC1, MPG, SCARB1, HTR1D, FGFR3, NR1I3, IGF1R, GLI1, GABBR1, ADRA1A, KCNA3, GRM4, MMP14, PNMT, ASAH1, HRH1, BCL2, ESR1, DRD5, NR1H4, BCHE, REN, PTPRC, PGD, AGTR1, JAK1, ADORA1, HTR3A, ODC1, HCRTR1, EZH2, TH, KDR, GPBAR1, SLC22A6, HCRTR2, MPO, BMP1, MAP3K9, STAT3, ALB, QPCTL, ADRB1, TACR1, SLC6A2, MCHR1, CHRM2, ADRA2B, CASP2, GRM1, MELK, MIF, PDE1C, PTAFR, CHRM3, GUSB, CETP, GRK6, FABP2, SCN9A, BACE1, CSNK1A1, TAAR1, MMP1, SLC18A2, BCL2A1, SHBG, CCL2, MMP12, TACR3, MAP3K13, MTNR1B, DDR1, UGT2B7, HRH4, DRD2, TDO2, PPARD, F2, MB, CDK4, HRH2, YWHAG, CDK5, BMP4, MTNR1A, G6PD, APLNR, KCNQ1, SRD5A1, TBK1, HTR2B, ADORA2A, ACE, AHCY, GABRA2, CHRM4, ADRB3, HTR1F, PPARA, TOP2A, MPL, HCN4, GABRA1, CTSS, ADRA1B, HTR2C, SCN2A, SLC10A2, GABRB3, NISCH, CYP27B1, MAPK3, LIMK2, CACNA2D1, CNR1, MC4R, PGF, SIRT2, OPRM1, CACNA1G, PPARG, CHRNA7, COMT, KCNMA1, IDO1, LYN, ADRA1D, SLC6A3, GRM5, STAT1, NFKB1, CASP6, SELE, CTSD, CCKAR, SIRT1, EP300, DNMT1, MYLK, SCN5A, GBA2, HCAR2, CRHR1, BCL2L1, FYN, CYP2C19, PTPRS, CXCR1, CYP3A4, NR3C1, CYP1A1, FTO, CALCA, CCND3, CAMK4, TRPC3, CHRM5, MTAP, NOS1, PER2, CSF1R, CACNA1B, MAP2K1, FAAH, MAOB, HTR6, MYLK2, GRIA1, SLC29A1, CYP2D6, MMP9, PSEN2, TUBB3, CTSC, PRKDC, PRKCQ, GPR139, TGM1, HDAC3, BTK, DRD3, PDE2A, STAT6, TGM2, PTPN22, THRB, EPHB1, TLR4, EPHA7, NOS3, CTSB, SIGMAR1, CDK8, ANPEP, HTR7, GRM2, NR3C2, GPR84, HTT, IKBKE, FGFR4, PTPN11, CHRM1, HSPA8, CCR3, CA5A, GSR, DNM1, HTR1E, SLK, ADRB2, HSP90B1, FFAR1, GAPDH, TLR9, AKT3, SERPINE1, PDE4B, NOX4, CYP2A6, NOS2, HMGCR, GRIN2A, CAPN2, F3, PGC, HTR1B, OXTR, RORC, TYR, CASP1, HDAC1, ZAP70, LIMK1, UGCG, JAK2, CYP51A1, AKR1B1, VCP, FLT3, XIAP, APP, ARG1, TGFBR1, TTR, METAP1, JAK3, NQO1, ADRA2C, CYP1B1, LDHA, CHRNA4, DRD4, OPRD1, MAOA, CASP3, NFE2L2, CSNK1D, PARP1, KCNJ1, ICAM1, ABL1, NQO2, TYK2, NUDT1, MMP7, KCNA5, CYP2C9, HSP90AB1, AGL, AKT1
